Gene lists read by software from the paper's tables and supplementary files (Rummagene). Names were converted to human gene symbols, whatever the organism studied; row order is not kept.

Genes (23): PDK3, TGFB1I1, PDK4, ELN, COL10A1, FLNA, CASP1, MMP16, COL6A3, TIMP4, ILK, COL24A1, S100A7A, PDK2, MMP12, PDK1, CASP4, PLAT, S100A8, S100A11, S100A9, COL11A1, C3
Column: fcvm-08-631790.nxml--Gene_symbol
Caption: by high RAW samples and known to be relevant to AAA are presented in **Table 6**  Selection of genes relevant to AAA differentially expressed by high RAW samples. Ten aortic samples were analyzed, with one microarray being performed on each tissue sampleFLNATGFB2, TGFB2-OT1PDK2PDK3ILKMMP16TGFB1I1TIMP4TGFB2-AS1PLATELNS100A11S100A7ACOL24A1COL10A1CASP4CASP1PDK4S100A9PDK1C3S100A8MMP12IGHA1COL11A1COL6A3IGHA2

Paper: PMC7917077
